Paper: PMC12345746
Source: Rummagene, which extracts columns of genes from supplementary tables. Genes are given as human symbols even where the study used another organism, and not in the table's order.

Column: cells-14-01199.nxml-Table_1-Potential_Transcription_Factors
Genes (8): SMAD3 CEBPB TEAD4 SRF YY1 CTCF TRIM28 SPI1
